Paper: PMC6962096
Gene lists read by software from the paper's tables and supplementary files (Rummagene). Names were converted to human gene symbols, whatever the organism studied; row order is not kept.

Column: 41388_2019_1009_MOESM1_ESM.xlsx-S1_EIF3F_interactome_txt-Symbol
Caption: as Ataxin 1, Cyclin A1 or Notch (see full list in Supplementary information Table **S1**)  Tables S1-S10
Genes (99): EIF3J, FBXO6, ICAM1, HTR2A, KCNMA1, CDK11A, MAEL, SLC25A17, EGFR, EIF3G, PRRC2A, SHBG, SAT1, EIF3CL, APP, FAM76B, KIF2A, RPL35, LRRC49, EIF1B, EIF4B, EIF4G1, TIMM29, EIF4G3, CDK11B, UBC, EIF4G2, MMP12, IMMT, EEF1A1, JOSD1, PTN, TUBB3, EIF3C, UQCRQ, MCM2, ADRA1B, PRRC2B, YWHAZ, DKC1, NOTCH1, RAD21, NDE1, XRCC3, MSH4, CHAF1A, MTOR, CCNA1, CSNK2A1, EIF4E, NTRK1, EIF3A, IGSF8, RNF2, FN1, HSPA8, KSR1, DDX3X, DTX1, CSNK2A2, USP3, ASCC3, EIF3K, TPGS1, HAX1, MCC, TRAF6, RNF139, EED, SGK1, ABCE1, HNRNPK, SMAD9, WDR48, ITSN2, TSC1, EIF3L, RPS6KB1, EIF3E, VCL, EIF3D, EIF4E2, HDAC5, SRRM2, EIF3H, EIF4A2, CSNK2B, EIF3I, HUWE1, EIF3B, CSTPP1, CD81, ATXN1, GLE1, EIF3M, FBXO32, EIF3F, CFLAR, RPL10

Column: 41388_2019_1009_MOESM1_ESM.xlsx-S3_Mito_proteome_EIF3F_tumor-Symbol
Caption: as Ataxin 1, Cyclin A1 or Notch (see full list in Supplementary information Table **S1**)  Tables S1-S10
Genes (56): HSD17B10, SOD2, TXNRD2, ATP5F1B, PRDX5, UQCRQ, UQCRC1, MT-CO3, AIFM1, NDUFB10, COX6B1, ATP5MF, ATP5PO, GSR, COX4I1, CYB5A, ATP5PB, CYC1, NDUFS8, GPX4, SDHB, PDHA1, GPD2, SNCA, NDUFS2, CYCS, ATP5MG, NDUFB4, UQCRC2, PRDX3, FIS1, MAOA, OGDH, MT-CO2, ACO2, ATP5F1D, HTRA2, ACO1, NDUFS1, NDUFA13, UQCRFS1, MAOB, NDUFA9, XDH, NDUFS3, ATP5F1A, NDUFV1, CAT, NDUFA8, PARK7, NDUFA10, COXFA4, SDHA, NDUFA6, VDAC1, MAPK12

Column: 41388_2019_1009_MOESM1_ESM.xlsx-S6_Item_cell_movement-Unnamed_1
Caption: as Ataxin 1, Cyclin A1 or Notch (see full list in Supplementary information Table **S1**)  Tables S1-S10
Genes (497): HSPD1, AGR2, MAPK12, IGFBP7, ATG7, LGALS3BP, ARRB1, NDRG1, NSF, PARVB, ERAP1, MTAP, RUVBL2, CDH13, PPIB, KNG1, SOD2, LPP, DAG1, RAB21, ICAM1, F11R, FBLN5, CRK, CES1, TPR, ITGA3, NAAA, CLU, PDCD6, ITGB2, CFH, CAP1, PLCB3, RHOA, SERPINA1, TPM1, CNN1, TXN, KRT2, CTSB, BIN2, PDCD10, FAM120A, PARK7, PHB2, PACSIN2, ZYX, ACTN1, SORBS3, KRT10, PXN, PEBP1, MYH6, PRDX6, TLN1, CTBP2, NACA, EFEMP1, TGFB1I1, SWAP70, S100A9, GNAO1, HLA-A, VCL, AKR1B1, THBS1, TNS2, SORD, SFTPC, SERPINA3, ROCK2, ITGA1, LIMA1, KIF5B, POSTN, ROCK1, IQGAP1, FERMT2, YARS1, MB, ARHGEF12, MYADM, NQO2, SFTPD, APOE, FASN, MAPRE3, DEK, KCNK2, GC, PF4, BGN, USP5, GNB2, CTSS, NT5E, CAPN2, PTPN11, EIF4E, HNRNPA2B1, COL18A1, FKBP4, PRDX2, RRBP1, CUL5, RBP1, EZR, HDGF, PLXNB2, LMO7, ACTC1, DNM2, AHCY, GSK3B, CNDP2, MPP1, NCKAP1, KHDRBS1, EIF3A, SFTPA1, SERPING1, KLKB1, PARVA, MMP9, DPEP1, PTBP1, NAMPT, CLTC, SNCA, MPO, CDC42, SERPIND1, LYVE1, ARPC1B, RAC1, LAMC1, RAP2A, STAT1, ARF1, GSN, MAPT, CD93, ENG, CR1L, APOA1, SOD3, CHI3L1, LMNA, PLCG1, STMN1, PDLIM1, RPS6KA3, IDH1, KRT19, S100A6, MAP4, ADD1, LRPAP1, AIMP1, IPO7, ATP2A2, YBX1, CD47, SERPINE2, RALA, FBLIM1, NHERF2, GAPDH, LGALS3, GBP2, DPYSL3, EGFR, ANXA1, DSTN, EFNB1, PAK2, KARS1, HP, CTSZ, BCAM, RHOG, ACTR2, ACTR3, TAGLN2, PATJ, FLNA, ADAM10, ACTN4, TNS3, MAPK1, CAPG, ENO1, LDHA, CDKN1B, VWF, FN1, NRP1, HNRNPK, LASP1, RCC2, SLK, CTBP1, TJP1, NHERF1, FERMT3, MME, RAC2, GNAI3, HSPA5, CDH1, LYN, HARS1, MYH14, GNB1, CAPNS1, ENTPD1, GNAI2, HNRNPAB, CLIP1, FGA, STAT3, BAG3, HSP90AB1, GP1BA, ALB, CUL4A, SERPINC1, VCP, EPB41L5, NUCLEOLIN, NUMB, RAP1A, CORO1A, HMGB2, CMKLR1, PHACTR4, ARHGAP1, ARHGEF1, STIM1, CFL1, PPIA, CTNNB1, CDC50A, UBE2I, RTN4, PDIA3, HOMER3, RAP1B, ANXA3, CTSH, CST3, MCAM, ANXA5, SLC3A2, MTCH2, LYZ, GLIPR2, TSPAN7, SOD1, CD36, TUBA1C, ILK, UTRN, TPI1, F13A1, CYP2S1, LMNB2, AFDN, PARD6B, PPP3CA, CSK, ELMO1, CEACAM6, DIAPH1, PLPP3, MAP2K1, ACSL4, THBD, RUVBL1, ARHGDIA, S100A8, GNA11, CTNND1, AP2M1, MAPRE2, RPSA, ANPEP, XDH, BAX, WASF2, AGT, LCN2, CD9, WARS1, DPP4, RRAS2, RALB, PPM1F, ADGRE5, DCTN2, HSP90B1, LSP1, PPIC, ST13, YWHAE, PYCARD, MAPKAPK2, CAT, SERPINB1, LCP1, ABI1, LAMB1, ALOX12, SERPINH1, ACO2, SCGB1A1, HSPA8, FGB, ITGA2B, CLIC4, HSP90AA1, TNS1, ADIPOQ, CAMP, MYH10, FABP5, MYO1B, MAPK3, ITGB3, PAFAH1B1, CXADR, RSU1, TUBB, NPM1, JUP, AKAP12, KRT8, RACK1, LIMS1, P4HB, CAMK2D, GDI1, C3, ELAVL1, ALDOA, TARS1, NDRG2, CDC42EP1, CORO1C, GNAI1, CTNNA1, UCHL1, FLOT1, AQP5, MAPK14, PLTP, LTF, FTH1, S100A11, CNN2, PRKACA, STK4, CSPG4, AHNAK, ANXA2, PKN1, NME2, PA2G4, TUBA1A, CSNK2A1, PHB1, PRKAR1A, ITGA8, MARK2, DDX3X, HSPB1, ATP8A1, LUM, APPL1, SACM1L, SELENBP1, GNAQ, GPI, CD81, CAV1, AQP1, LMNB1, RAB5A, CORO1B, ARPC2, MINK1, VTN, PAK4, ITGA6, PDCD6IP, NARS1, REPS2, ESAM, MSN, C6, AHSG, CALCRL, GNAS, PRMT1, AGER, CD34, ALCAM, SRSF1, CALR, SNX27, SUN2, SPAG9, MGLL, DPYSL2, MYH11, SERPINF1, ACVRL1, CHD4, CD44, PRKCD, APCS, KRT16, MYO1C, CPNE3, GNA13, PLEC, HNRNPL, LRP1, HYOU1, ALDH2, HEBP1, UGDH, G6PD, FHL1, ARHGDIB, ITGB1, PPM1A, CNN3, PKM, VASP, LGALS1, VIM, ARPC3, SFN, GUCY1A1, EMD, KRT6B, PPID, MYH9, RIGI, CSE1L, CDH5, PTK2, GUCY1B1, EIF3E, ACTB, ASPH, TMPO, ARHGAP31, NQO1, RPL13A, IFITM3, GRB2, RDX, PFN1, USP14, EHD1, DCN, PTPN6, TGM2, RRAS, MAPRE1, ITGAV, CAPN1, TPT1, PLG, ATG3, F2, PECAM1, PDLIM2, FLNB, CARMIL1, CDC42EP4, SRC, FH, PRDX1, MYLK, USP9X, RPS19, STK24, RNH1, CTTN, TKT, CAST, ITGA2, TSPAN8

Column: 41388_2019_1009_MOESM1_ESM.xlsx-S9_Fig_S5_Heatmap_data-track_name; 41388_2019_1009_MOESM1_ESM.xlsx-S9_Fig_S5_Heatmap_data-Unnamed_105
Caption: as Ataxin 1, Cyclin A1 or Notch (see full list in Supplementary information Table **S1**)  Tables S1-S10
Genes (17): HADHA, NDUFS3, KLF15, ATP5PB, SNAI1, CYC1, BCL11B, CDH2, RRAGB, TFAM, EIF3F, CCNA1, CDH1, TOMM22, SNAI2, ACACA, RPTOR

Column: 41388_2019_1009_MOESM1_ESM.xlsx-S10_Proteins_enrich_EIF3F_high-Gene
Caption: as Ataxin 1, Cyclin A1 or Notch (see full list in Supplementary information Table **S1**)  Tables S1-S10
Genes (46): SNAI1, CCNE2, EIF4EBP1, RPTOR, ASNS, FOXO3, TFRC, TIGAR, HSPA1A, FOXM1, SRSF1, ACACA, CHEK2, SQSTM1, CASP7, RB1, BCL2L11, NF2, CASP8, MSH6, DIABLO, IGFBP2, NRG1, G6PD, DIRAS3, GAPDH, PCNA, CCND1, MET, SMAD1, SMAD3, BIRC2, CCNB1, ITGA2, MAP2K1, RAF1, BID, FASN, FN1, SMAD4, SERPINE1, BAK1, SCD, ANXA1, ESR1, STMN1
